Source: Rummagene, which extracts columns of genes from supplementary tables. Genes are given as human symbols even where the study used another organism, and not in the table's order.

Genes (552): RPL8, CCT4, RPS11, RALY, F2, RPL13A, PSMA1, ARPC4, PFN1, MVP, NOLC1, BROX, RPL13, GNB2, ANXA3, TLN1, CD55, DNAJA1, PPIA, SF3B3, RBBP4, LRRC57, EIF4A1, PSMA7, CHMP2A, SYNCRIP, TSPAN3, APOH, XRCC5, RALA, EPS8L3, CALR, IQGAP2, SRSF6, RPL28, LAMA5, RPS7, CTSH, CD47, MEN1, LASP1, EIF5A, NRAS, HSPH1, SLC12A2, RPS8, RPS13, CHMP1B, PSMC5, PSMC1, PSMD12, ITGA3, ROR1, EIF4E, TM4SF1, STIP1, GSTO1, SOD1, EPS8, HNRNPC, MUC5AC, UBE2N, RPS23, HNRNPA2B1, EPRS1, RPL5, ARPC1B, ANXA13, SRSF4, NHERF1, SMPDL3B, FKBP4, TTYH3, ACIN1, MITD1, RPL32, H2BC12, SNED1, NONO, PFKP, IST1, PDIA4, ST3GAL1, RPS27A, KLK10, RPS12, PRDX1, IQGAP1, PRKCSH, RPS15, GDI2, TSG101, ACTN4, SNAP23, CCT5, SDCBP2, PSAP, COPZ1, LYZ, ARGLU1, ADAM10, DLG1, CDC42, AKR1B10, CLIC1, YWHAE, PCBP2, MACROH2A1, PDIA6, RPL22, EIF2S1, SF3B2, CLIC4, PEF1, FCGBP, RPLP0, DNAJA2, SHMT2, ANXA11, PLSCR1, RPL19, PCBP1, RPL24, LGALS4, MUC13, TINAGL1, THBS1, HSPA9, RPS3A, CD151, TRIM28, TUBB, S100A16, GNG12, HNRNPU, PDXK, CTNNA1, LSR, RPL27A, NUCLEOLIN, PZP, PRPF40A, RPS28, UBA1, SRSF8, OGDH, EEF2, CYFIP1, BRIX1, ATP1A1, HSP90B1, MYH9, SRRM1, CTSD, RPL17, DHX15, RPS27, TOLLIP, AGRN, EIF3B, HNRNPM, IGSF8, SERBP1, HLA-A, TPI1, ACTN1, PSMB5, GLG1, STXBP3, FASN, CORO1C, LAMB1, TFRC, GAPDH, ITGA1, RAB7A, AHNAK, TXNDC5, PPA1, LGALS3BP, ITGB4, EZR, DDX17, HSP90AB1, RPL29, SBDS, PKN2, GNG5, DCD, CAPN5, SEC23B, RPS9, RPL37A, PSMB6, FLNA, NAPA, EPHA2, NQO1, CHMP4B, AIMP2, PDIA3, ANXA5, FLNB, SNRPF, EEF1D, RPS4X, RPLP2, HMGA1, GNAI1, PACSIN2, DNPEP, PTGES3, GPRC5A, SERINC5, ALB, TGOLN2, PDHX, CLDN3, TCP1, NHERF2, ANXA2, RPL15, RARS1, FDPS, PYGB, EPB41L1, PSMD2, RPL21, HNRNPK, RALB, HSPA8, HLA-B, NDRG1, MSN, PSMC6, CHMP1A, TM4SF4, APOB, CAPZB, SRSF3, STX3, CHMP5, RPL35A, SNCG, GSTP1, ANXA7, RPL12, EHD4, ARRDC1, SRC, RPL34, COPG1, RPS19, RPS20, SAP18, SDF4, PABPC1, SRSF1, GNAI2, S100A6, S100P, TOP1, CAP1, FN1, PDRG1, PSMB1, TSPAN8, STK24, LMNA, CASP12, SDC1, RAN, RAB11B, PPP1CA, CLU, GNB1, CCT2, MIF, HSPD1, CD9, GSN, GRN, CFL1, AARS1, KDM5B, RSL1D1, H1-4, H1-10, DIP2B, PSMB4, IQCK, SPAG1, RPLP1, GNAS, MDN1, PARP4, ITGB1, IDH1, SLC16A1, HBD, C1QTNF3, RTN4, OAS3, SEPTIN7, RPSA, RPL18, TALDO1, WDR1, PSMA4, RPL26, PSMD13, CTNNB1, NPNT, DLST, VIL1, EHD1, ERP44, H2AC21, PGK1, RPL23, SLC1A1, AP1G1, ATP1B1, CEACAM5, ST14, EFNB1, GPI, TPM3, CLTC, CCT6A, TXN, RAB1A, UGDH, PSMA6, STAMBP, RPL7A, S100A11, DARS1, HSP90AA1, DHX9, CAPZA1, RPS5, AHSG, TAGLN2, TMSB10, DSTN, ACTR3, CCT7, SDC4, RPL10, COPB2, RAP2A, VPS25, RRAS2, CSE1L, CLDN4, ANXA4, LAMP2, FTH1, AHCYL2, TUBA4A, SLC3A2, ITIH2, SRSF7, YWHAQ, RAC1, HRAS, PHB2, CD82, A2M, LAMC1, EPHB3, H1-2, CD59, RPS3, RPL35, PSMA3, TOM1L1, RBM39, MYO1C, MARCKSL1, BAG2, SH3BGRL3, MFGE8, BANF1, RPL11, SND1, KIF5A, TKT, LAP3, SFN, CCT3, PKP3, EEF1A1, H2BC11, PCDH1, SERPINC1, CRABP2, DDAH2, RUVBL1, HSPA5, NUDC, NT5E, P4HB, KIF23, TSKU, ACTB, GNAI3, RAP1B, VPS37B, FBL, TSPAN1, RPS25, AGR2, YES1, SQSTM1, XRCC6, ALDOC, RPS6, CDH1, S100A4, NPM1, BMP4, PPIB, PDCD6IP, HNRNPF, ARPC3, CLTA, MYL6, RPL30, PGD, ACLY, ANXA1, DPP4, CD63, TNIK, FBLN1, LDHB, RPS14, SNRNP70, LUC7L2, PTPRK, ALDOA, AHCY, EIF1AY, HSPG2, PTGFRN, GANAB, PDCD6, G6PD, LDHA, QSOX1, PRDX2, TSPAN6, PSMC2, ISG15, MARCKS, DDAH1, RPL9, VTA1, YBX1, ITGAV, GCNT3, CD81, RTN3, EPCAM, MDK, PPP2R1A, HNRNPUL2, SDCBP, ALDH1A1, JUP, VPS28, NCKAP1, YWHAZ, RPS16, HNRNPA1, SLC44A2, HYOU1, B2M, LMNB1, SPTAN1, RPL36, CCT8, LIMA1, SNRPD2, S100A14, DLAT, DDX21, RPL7, CORO1B, HP1BP3, PKM, CIB1, FAT1, RANBP1, DDX3X, COPA, RPS18, RPL3, CSTB, CTNND1, RPL27, RUVBL2, PTMA, RPL4, SLC1A5, PSMB7, RPL36A, TUBB4B, ACTC1, H1-0, RAB10, F11R, S100A10, RNH1, PSMC4, LAMP1, PVR, BAIAP2L1, YWHAB, LRATD2, STUB1, PSMA5, ENO1, VCP, PDYN, SLC2A1, BCAP31, RPL18A, EIF3F, ITGA6, YWHAG, BST2, BSG, SLC7A5, RHOA, RPL14, PLEKHB2, RPL6, CD44, BRD9, H1-5, RPS2, H2AZ1, FLOT1, SPTB, MYH14, VASP, RPL10A, TUBA1A, HS3ST3A1
Column: Supplementary_Data2.xlsx-ID-Ctrl-exo-Unnamed_21
Caption: 138 exosomal proteins from CAPS1-HT29 differed from 135 proteins from control exosomes (Fig. 3B; **Table SII**)  Supporting Data

Genes (553): RPSA, LASP1, TOP1, EEF1G, NRAS, NHERF1, RPL18, FCGBP, RPS25, HINT1, PHB2, TPD52L2, RPL37A, RPS2, GPI, PTMA, MMP10, ITGA1, NHERF2, PSMC3, CHMP5, LDHA, PFKP, SLC44A2, RPS3, FBL, HSP90AB1, TUBB4B, PKN2, RAB5C, EIF2S3, TM9SF3, PSMD7, PAICS, H2AC6, EBNA1BP2, GNAI3, DSTN, LGALS3, CALR, RTN3, PDIA6, SPINT2, HNRNPL, PCNA, HSP90AA1, TPM3, RAN, H1-5, ALB, SFN, RAB11B, RPS16, TUBB, HYOU1, LMNA, PRDX1, LAMA5, TUBA1A, ADAM10, CCT7, RPP38, H1-10, HSPA5, RPS3A, GSN, LAP3, SDC4, CLIC4, CST3, CLTC, NPM1, NOLC1, FASN, GRIN3A, PGK1, EIF4A3, ANXA5, ACTC1, B2M, LRP11, RPL34, AIMP2, PRDX4, SRSF6, BRIX1, PFN1, VCP, TM4SF1, CORO1C, ATIC, DSG2, RPL19, RPLP0, PDXK, HLA-A, UBE2NL, PSMD2, XRCC6, HMGN2, S100A11, NIBAN2, ACTN1, RPL36AL, GAR1, TTYH3, RPL7, CCT3, ITGA2, CAPZA1, MYH9, ANXA11, PABPC1, PRDX6, IGSF8, RPL15, PRPF8, EPCAM, RPL10, CTSH, RPL32, ALDOA, TAGLN2, H1-0, IST1, RPL31, CCDC158, CCT4, PSAP, CCT6A, SRC, HSPG2, CLDN4, UEVLD, RPL14, H1-2, JUP, ALDH1A1, SNRPD1, CFL1, AGR2, QSOX1, CHMP2A, RPL9, CCT5, RANBP1, UGDH, RPL5, MITD1, ACTR3, CHMP1B, MT-ND4L, EIF5A, AKR1B10, RPL35, RPS19, MARCKS, S100A10, CYFIP1, TM9SF4, ANXA1, LUC7L2, EEF2, SLC3A2, LDHB, BST2, MYO1C, ATL3, HNRNPC, RPS28, PLSCR1, XRCC5, H2BC12, GNG12, YBX1, TMEM109, RUVBL2, SCARB2, VPS28, CD9, EHD4, BROX, RPL22, LRATD2, BANF1, SRSF3, CD47, PKP3, RPL36A, HP1BP3, FLOT2, RPL35A, LMNB1, SLC4A2, P4HB, RTN4, PSMA7, DHX15, MSN, HSPA9, HLA-B, PTBP1, PSMB6, SNAP23, EPRS1, H2AZ1, RPS5, RPS15, PPP1CA, PKM, SBDS, RAP1B, HSPA8, ATP5F1B, SHMT2, GNB2, YWHAZ, TUBA4A, RPL3, PARK7, PRDX5, SRRM1, RNH1, PSMA3, MFGE8, PSMA5, RPL7A, S100A6, RBM39, YWHAB, AHSG, DYNC1H1, CTNNB1, BCLAF1, VIL1, RPL11, ACTB, RPL23, RPL12, MYO18A, CPNE3, PKP2, MVP, ENSA, BAG2, SRSF4, LGALS4, HSP90B1, PRMT1, CHL1, EHD1, RAB10, ITGB1, HNRNPU, CTSZ, GFPT1, MDK, TFRC, MUC13, YWHAQ, S100A14, ARRDC1, ATP1A1, BCAP31, RPS14, VTA1, VPS25, YWHAE, PSMC2, RAB8A, SLC12A2, PDCD6IP, GFUS, OPA1, ARPC4, RPL26, CCT8, NT5E, RPS29, SOD1, PPIA, FLNB, NUCLEOLIN, PNN, DPYSL5, ST14, AGRN, LGALS3BP, RARS1, VWA1, DNAJA2, RRAS2, DNAJA1, GNB1, RPLP2, CD55, SLC7A5, RPS6, PYGB, ADAM19, TPI1, PEF1, RPL21, MACROH2A1, SF3B2, SPTAN1, GNG5, GMDS, RPL13, IARS2, IDH1, RALY, CLDN3, IQGAP1, RPL8, MYO6, PDCD6, KLK10, RPL29, H1-3, LYZ, RSL1D1, VASP, PTTG1IP, HNRNPK, ARL6IP1, HSPH1, PCBP2, ARPC3, SF3B5, VAMP8, RPL36, RPS21, RAB25, HNRNPA2B1, CD276, NUDC, RPS18, ATP1B1, PACSIN2, PVR, RPL27A, S100A4, DIP2B, SMPDL3B, EEF1A1, PSMB7, CD151, GAS1, CDC42, EIF4E, PRPF40A, H2AX, ANXA3, DARS1, SRSF1, DDX21, CLTA, EZR, BCAM, HNRNPH3, PSMA4, LTBP3, HSPD1, AP1G1, TSG101, FLOT1, LAMC1, RAB2A, RUVBL1, RPL23A, AHCY, SRSF7, YARS1, H2AC21, PARP4, SND1, ILF3, MARCKSL1, G6PD, HSPB1, RPS27A, PCBP1, RHOA, LAMP2, SF3B3, ACSL4, RPS20, CEACAM6, PTGFRN, CD63, VWA2, VCL, S100P, USP49, GAPDH, EIF3B, RPS23, RPS12, ITGA6, CD59, SEPTIN11, RAB7A, GSTO1, DDAH1, DKC1, RPS9, SRPK2, YWHAG, ACTN4, PSMA2, PSMB1, UBA1, CMBL, TKT, MDH2, NQO1, CRABP2, SEPTIN9, TM9SF2, HNRNPH1, PSMB3, RPL27, PSMC4, AHNAK, TINAGL1, TALDO1, TMSB10, PDIA3, NOP56, TXNRD1, DPP4, TM4SF4, RPS15A, CD46, RPL10A, BSG, RPL24, PEBP1, THBS1, TSPAN1, DDAH2, FABP5, MRTO4, SLC25A5, CD81, RALA, TXN, LYAR, F11R, SNRNP70, CPNE1, ARGLU1, EFNB1, GRN, PSMA1, RPL18A, ENO1, RPL13A, HMGA1, IARS1, RPL28, RPL6, CHMP1A, PSMD13, SLC1A5, SYNCRIP, CTNND1, NDRG1, ITGB4, DHX9, ACLY, PRDX2, LAMP1, PSMA6, GANAB, CAP1, BAIAP2, ANXA13, TSPAN14, SH3BGRL3, HNRNPUL2, EPHA2, PPIB, SERPINA1, GSTP1, MUC5AC, CSE1L, GPRC5A, RAP2A, RPL4, H2BC11, ITGAV, ITGB5, PSMB4, H1-4, RALB, PSMB5, RPN1, ARPC1B, RPL17, UQCRC2, ANXA7, PPP2R1A, RHOC, SAP18, FTH1, RAC1, ATP2B1, RPS11, CHMP4B, CLIC1, CDH1, HSPE1, MIF, SDCBP, CD82, TCP1, SDCBP2, MRPL12, EPHB4, CTNNA1, GCNT3, MYH14, SERINC5, SLC16A1, ITGA3, VPS37B, U2AF2, ANXA4, ISG15, CCT2, MYL6, CD44, SRSF2, ANXA2, FDPS, SEPTIN7, RPS4X, DDX5, NAPA, RPL30, RPLP1, RPS8, SLC2A1, JAK3, LSR, ABCE1, RPS13, DLST, PTGES3, TSPAN8, HMGB1
Column: Supplementary_Data2.xlsx-ID-CAPS1-exo-Gene_Symbol
Caption: 138 exosomal proteins from CAPS1-HT29 differed from 135 proteins from control exosomes (Fig. 3B; **Table SII**)  Supporting Data

Genes (317): RARS1, EPB41L1, VARS1, XRCC6, RPS23, SRRM1, MOV10, YWHAZ, ALDOC, SCARB2, DIP2B, PDIA4, RPL7A, HINT1, RPL10A, TSPAN3, RPL12, RAB2A, PSMB5, RPL35, QSOX1, RPS7, EPRS1, GAPDH, RPL27, RPS9, CYRIB, YARS1, MTHFD1, LGALS4, ILF3, LDHB, IPO9, PGD, PKM, FAT1, UBA2, USP5, WDR7, PDIA6, DKC1, LMNB1, SNRNP200, RAB7A, RPL7, LGALS3BP, RPLP2, CRKL, RPL23A, SRSF1, RPL21, FCGBP, SNRNP70, TUFM, PROM1, IGSF8, CPNE3, RPN1, ZC3HAV1, TM9SF2, PYGB, ENO1, RPL10, RPS3, ARGLU1, RPS8, H3-3A, HNRNPU, DARS1, CLIC1, AGR2, LAMA5, LGALS3, PLOD3, THBS1, PSMD12, SSBP1, SRSF2, PFN2, NT5E, COMT, PGK1, LOXL4, LAMC1, EPHB4, ATP2A2, KLK10, SRI, PIN1, COPG1, PABPC4, DERA, COL18A1, ARVCF, TSPAN8, MAPK1IP1L, ACLY, KPNB1, PPIB, TOR1B, MRTO4, NDRG3, GSTP1, SORD, TINAGL1, EEF1G, PRMT1, MRPL4, CLTC, RPS14, CFL1, TALDO1, TRIM28, FASTKD3, MTAP, SNRPD3, NPEPPS, PSMC3, SCAMP2, LAP3, RPL28, DMBT1, RPL6, RPL17, TCOF1, RPL15, CKB, PABPC1, ANXA5, PFKP, CD58, UBA1, EPS8, PREP, RPS15, TMSB4X, VCP, RPL9, PPP1CB, CAPN1, RPN2, H4C1, SDCBP2, LAMP1, PCBP2, OLA1, PFDN2, CLRN3, SRRM2, GSTK1, HGS, THRAP3, RPL4, SRSF7, PSMA1, NOP56, ATP5F1B, PTBP1, SNRPD2, TTYH3, CEMIP, NQO1, GNG12, PCDH1, BAIAP2, HSP90AA1, LYAR, B4GALT4, TSPAN6, PGAM1, PDXK, H1-2, PTPRF, RPL19, SLC7A5, DDX21, RPL32, GSN, LIPA, H2AX, NCSTN, GANAB, FKBP4, LYZ, MACROH2A1, PAICS, CSE1L, PRDX2, NPNT, DPYSL2, SYNCRIP, PNP, RACK1, SOD1, SRSF3, MYO6, STAMBP, FARSB, MUC5AC, TPD52L2, RPS19, RPSA, FASN, PSMF1, GCNT3, TAGLN2, PSMA6, PRDX6, PFN1, CLIC4, HSPD1, RPL29, RPS11, NUCLEOLIN, VPS35, LUC7L3, TOP1, SRSF11, HSP90B1, PA2G4, GPC4, RPL31, PSMA5, PPM1D, RPL8, HS3ST1, RPL18, ST3GAL1, SLC16A1, FBL, HSP90AB1, BANF1, CTSC, LMAN1, CLU, ANXA1, RPL13, RPS12, GAR1, RAB13, LMNA, FN1, RPL27A, AKR1A1, LDHA, TUBA4A, SCAMP3, HP1BP3, RPL14, RPS20, RPL18A, EEF2, DHX15, PCBP1, ALDH1A1, PSMB8, TM9SF3, HSPB1, AARS1, GFPT1, MPZL1, APOB, RPF2, PSMB1, RPLP1, RRS1, EPHA2, LAMB1, NAPRT, H1-3, RAB5C, PAFAH1B2, PLAUR, EIF4G1, NUDT21, BRK1, HMGA1, BMP4, CD59, UGDH, VDAC2, CMBL, NDRG1, NPM1, CLDN3, TAX1BP3, SBSPON, SETD6, EPS8L1, PPP1CA, XPO1, H1-5, GOLM1, GART, TKT, H1-4, HNRNPL, P4HB, ALDOA, RSL1D1, RCC2, NOP58, NPM3, HNRNPK, BRIX1, SF3B3, RTN4, ATP1B1, RPL23, RPL3, GPI, CD47, RPL30, RNPEP, HSPH1, MRPL38, PSMA4
Column: Supplementary_Data3.xlsx-Sheet1-Gene_names
Caption: proteins were downregulated, with the cut-off threshold set at fold-change=1.5 and P<0.05 (Fig. 3C; **Table SIII**)  Supporting Data

Genes (943): RPL4, TXN, REEP6, CHMP1A, CAMK2D, RRAS2, CCT6B, RPS19, STXBP2, FLNB, LAP3, FARSB, ATP1A1, GNAS, RCC2, MYO6, USP5, FASN, LMNB1, PPP5C, RPL27, PSMD13, MIF, ZC3HAV1, DDX5, RBM25, APMAP, SNRNP200, LMNA, CD63, CROCC, PSMC3, H1-10, PRMT1, PLSCR3, ADH5, GAPDH, MACO1, UTS2, FTH1, PPP1CC, SRSF6, SRP14, TSPAN8, ACLY, AARS1, CAPN1, ANXA5, SF3B5, PABPC4, SLC12A2, CALR, TRMT112, B2M, TBCA, ACAT2, SLC1A5, CAND1, MDH2, LAMTOR3, PROM1, RPS6, ACTR2, VPS37B, CLTA, BRK1, NOP56, TPP2, BAG2, NPTN, TAX1BP3, RNPEP, NOLC1, SRSF1, SCRIB, SF3B1, ANXA3, RPL14, EIF4G1, GSTP1, ITGB1, TOM1L1, MUC2, ATP5F1B, TM4SF4, IDH2, TFPI, XRCC6, AIMP1, SPTBN1, TPD52L2, PLAUR, STAT1, CHMP4A, SRSF2, PTGES3, LRRC1, IGSF3, CMBL, RACK1, OTUB1, PRKDC, PTMA, PPIB, KATNAL2, HSPE1, NRAS, NCSTN, RPL29, RPS23, COPS3, CCT6A, H2AC7, FLOT1, CTSD, COPB1, LAMC1, YARS1, PSMC1, SVIP, RPL19, SHMT2, ANXA7, EHD1, LAMB1, EFNB1, NUCB1, YWHAB, KPNB1, TSPAN15, EPCAM, UBA1, PRC1, ETFB, GLG1, YWHAH, PPT1, H3-3A, RPL35, KLK6, CD9, MATR3, CAPZA2, APRT, AKR1A1, RPS8, RPL10, RPL37, DARS1, XPO1, H2AX, APEH, PRNP, TSPAN6, PSMD12, TUBA1B, WEE1, ITGB5, ARPC2, ADSS2, APOB, C3orf52, ABI1, RPS15, HSPA5, PTK7, STXBP1, ACTN1, S100A16, ILF2, SRRM2, UEVLD, ENO1, LDHA, SDC4, CCT8, HSPA8, PSMA4, LOXL4, GNG5, MYH9, DHX15, CPNE3, ATP1B1, EEF2, NUCLEOLIN, RHOC, VWA1, CLDN3, PSMA5, RPL23A, NHERF2, CPD, VDAC1, RPL36, TRA2A, TKT, CSTB, TCOF1, BKGD, ST3GAL1, CDCP1, LMAN1, MITD1, PEBP1, ACTB, ANXA13, BAIAP2, JUP, RARS1, CA9, CEMIP, CRKL, VASP, RPS18, CLIC1, RPL24, MRPS9, LARS1, CMPK1, STXBP3, SERPINB1, EIF4E, PPIA, HSPA4, HP1BP3, AP3D1, TOR1B, PURA, CDC42, MDH1, PSMB7, DEK, NAPG, ALDH1A1, PRPF19, COL4A3, TRIM4, PCBP1, PFKP, PSMA1, EIF3L, PSMB4, APP, DBI, HEXB, PFN1, TSPAN1, BOLA2, DDX21, CTSC, RPL9, PKM, HNRNPUL2, DMBT1, ATP6AP2, EPS8L2, ALDOA, ITGA2, EIF3M, TMBIM1, SSBP1, SBSPON, HNRNPM, MAT2A, ISG15, PAFAH1B2, PSAP, ABCE1, RPL30, FCGBP, CNGB1, COPA, U2AF2, HSPG2, PSMA2, ADD1, RPS7, CREBZF, PREP, DNAJA2, PAICS, RAN, HNRNPK, ITGAV, PTGFRN, S100A10, MVB12A, PA2G4, CORO1B, CCT2, IGSF8, TAGLN2, GOLM1, GDI2, CNP, TPI1, LIPA, RAB13, AGR2, CTNNB1, MYO1D, WDR1, EML4, PDIA6, CST3, GANAB, SYPL1, STARD10, COMT, LIN52, THOC2, IPO9, SRPK2, PDCD6, ERP44, SDCBP, RAD23B, GSTK1, DPP4, PCNA, LCN2, CEACAM6, PUM3, MYO1C, RPLP1, PCDH1, HNRNPF, VAMP8, PDYN, RPL10A, NACA, PCBP2, EIF3F, MDK, CD55, IPO7, SPINT2, MRPL49, NIBAN2, PLOD3, PRPF8, CYRIB, LGALS3BP, RPS14, CKB, LYAR, PTBP1, CNBP, CCT4, LUC7L3, S100A14, BSG, CTTN, PSMC4, EEF1E1, RPN2, CCT5, DNAJA1, TTYH3, PRDX5, LGALS4, PSMD2, GLB1, SSB, GCNT3, LIMA1, SH3KBP1, ITGA6, S100P, CTNNA2, HLA-A, UBE2N, PSMD14, ATP2A2, IST1, ITGB4, NSDHL, NECTIN2, SOD1, HNRNPL, GLA, PHB2, FASTKD3, EPRS1, LFNG, FABP5, SMARCA5, SCARB2, BAIAP2L1, CBX3, PGM1, CD151, ETFA, CANX, PPA1, TXNDC5, CTNNA1, GSTO1, NPNT, PFDN2, TM9SF2, SERINC5, ARHGDIA, OSBP, SLC44A2, RAB2A, SND1, CDH1, NAP1L1, CAD, EBNA1BP2, VDAC2, DYNC1H1, H1-5, PIN1, ILF3, RPL13, CORO1C, EZR, RHOG, LAMA3, RPL8, CAPZA1, RPN1, RPL23, FAT1, RPL18A, G6PD, ITCH, NOP58, MARCKSL1, AHCY, MRTO4, HMGA1, RPS12, COPZ1, PGAM1, ATP2B1, RALB, RTN4, CD58, PSMC6, EIF4A3, DPYSL2, IQGAP1, DLAT, RNPS1, ENDOD1, PHB1, SNRNP70, EIF6, RBM39, TMSB4X, TMEM63A, DERA, NAPRT, CD46, FTL, RPS25, TALDO1, STAMBP, COPB2, SSRP1, PTPRK, HTATIP2, RALA, EHD4, GART, SERPINB5, PSMC2, RPS16, HSP90B1, RALY, RPLP2, PLEKHB2, PUF60, SNAP23, RPL15, RPL28, DBNL, TCP1, ANXA11, CA12, EEF1B2, VIL1, MRPL38, MLEC, BCLAF1, EEF1G, EPHA2, FN1, PITPNB, DSTN, PDXK, ANXA4, PKP3, GMDS, CAPN5, NUDT21, SRSF7, RPL21, LGALS3, TFRC, CDC50A, BROX, CLTC, ARGLU1, RPS3, PLSCR1, SRP9, LAMTOR1, HSPD1, H4C1, PLOD1, YBX1, S100A11, FBL, PDIA3, PAFAH1B3, SDCBP2, NGDN, SERINC1, LDHB, ARPC4, RACGAP1, SMIM22, CHMP6, FKBP4, YES1, SH3BGRL3, EIF3H, DDAH1, CYSTM1, TXNRD1, COPE, VPS35, NAPA, PLCB3, KARS1, IGF2BP3, FARSA, PLPP2, LAMTOR4, SRP72, PRDX4, CTPS1, EIF2S2, PSMD4, WEE2, RSL1D1, MARCKS, PRPF40A, PSMD1, ECHS1, RPS21, HSPH1, SPTAN1, ALDOC, VWA2, CUL3, DHCR7, FBP1, XRCC5, GOLIM4, CCT7, TINAGL1, EGFR, PRDX2, HLA-B, CD82, DDB1, ARRDC1, CLU, SCAMP2, HINT1, RPS2, SF3B3, TMEM165, CSNK2B, PSMB5, MTAP, HSPA9, TSPAN14, ARPC3, RAB5C, H1-0, PSMD11, ACTN4, COPG1, ACSL4, ATP1B3, EPG5, VARS1, CHLSN, MRPL50, MACROH2A1, PPP1CB, RPL6, PSME1, PYGB, AIMP2, SF3B4, KPNA2, TARS1, EPHB3, ECH1, ERP29, PPP2R1A, PFDN4, ERH, ABCC3, ATIC, AK1, DBF4, RTN3, PSMC5, TUBB, RPS11, PSME2, PTTG1IP, NDFIP1, GFPT1, F11R, TRA2B, PSME3, RUVBL1, RPL7A, RPL5, TPPP3, NANS, FH, MRPL4, LASP1, SMPDL3B, DIP2B, GAR1, VPS4B, LYZ, NIT2, MAPK1IP1L, NDRG1, SRI, EPB41L1, HSD17B4, PSMB8, NPM3, USP14, ATP5F1A, TM9SF3, UBA2, HNRNPU, RANBP1, PARP4, HSD17B10, BANF1, PSMA6, VTA1, PLEC, SDC1, GOSR1, CD47, ACTR1A, NOP2, GSN, RPL12, FLOT2, TOM1, ACTG1, HGS, RRAS, RRBP1, ACTR3, RHOA, SNRPD2, PPP1CA, FLNA, SDF4, CLIC4, RPL17, TWF1, PSMF1, HYOU1, CHMP2A, STIP1, MSN, AOC1, KLK10, HNRNPR, H1-2, TIMP1, MYH14, CRIP1, RP2, SYNCRIP, PFDN6, RPS9, RPL7, RPL31, DDX17, ADGRG1, RPL3, FKBP1A, PSMB10, ASL, LAMP1, MYADM, SRC, CIB1, RPS10, FARP1, PACSIN2, RPL35A, CHMP1B, F5, PGK1, PLXNB2, RPS17, PVR, EFTUD2, MRPL44, CTNND1, GPRC5A, PRDX1, LRATD2, SMG1, CCT3, LRRC47, CCDC88C, EIF3B, ITGA3, VPS25, HSPA13, PDCD6IP, NME1, PSMB1, HSP90AB1, GNAI1, FBRSL1, EEF1D, VPS28, H1-4, ITGA1, PNP, IDH1, TPT1, AGRN, RPS3A, MPZL1, MYL6, ATP6V0D1, TLN1, CAP1, SERBP1, GLO1, UGDH, TUFM, AKR1B10, OLA1, CD81, CD59, SLC2A1, RPS20, PDIA4, LIN7C, HNRNPD, BAZ1B, SORD, SQSTM1, RUVBL2, CHMP4B, H2AC6, DDX18, EBF2, RAB7A, CAPZB, RNH1, CSE1L, GRB2, YWHAQ, H1-3, S100A4, CRABP2, CLRN3, FXYD3, RPS28, DUSP15, TOP1, SERPINE2, CNDP2, HSP90AA1, TUBA4A, PSMA3, MFGE8, BST2, RPL32, GMFB, FRAS1, HEXA, HS3ST1, SRRM1, SRSF3, RAB10, KRAS, YWHAE, GNAI3, TOLLIP, ARVCF, MYO18A, ARCN1, AKR7A3, FEN1, DPP3, TMSB10, MTHFD1, PTPRF, PSMB6, CAPG, GALNT5, SLC16A1, EPS8, LAMA5, GPC4, MCM3, PFN2, TUBB8, HADHA, VPS37C, RPS24, SNRPA, CXADR, TRIM28, SLC44A1, IARS1, TM9SF4, RPL34, GNG12, SRSF11, THBS1, RAP2C, LSR, ANXA1, EPS8L1, COL18A1, NQO1, BZW2, PSMB2, RPSA, NPM1, AP1G1, MUC13, SEC13, SLC3A2, DKC1, RPS13, NPEPPS, ST14, P4HB, COG3, MUC5AC, KIF23, DHX9, EIF3A, RPL37A, RPL18, LRRC57, SNRPD3, S100A6, MAPRE1, PRDX6, GRN, SCFD1, RPL27A, PARK7, MRPL58, PSMD3, ARPC1B, TSPAN3, GDF15, GPI, MVP, RPS5, NT5E, NEDD4L, QSOX1, ICAM1, MOV10, GNAI2, PPM1D, GCN1, EPHB4, CD44, GOT1, PGD, SETD6, RPL13A, SFPQ, DLST, RAB14, CLSTN1, TSG101, PROM2, VCP, CRIP2, SPINT1, RPS15A, SLC7A5, NHERF1, CHMP5, ANXA10, FBLL1, B4GALT4, PCSK9, CEACAM1, GNA13, YWHAG, SFN, SCAMP3, RRS1, PNN, NDRG3, AHNAK, ADAM10, EPS8L3, HNRNPA2B1, LRRC59, RPF2, THRAP3, PRKCSH, CD2AP, YWHAZ, BMP4, BGN, ALDH16A1, CKAP5, RPL11, WDR7, GNB1, LRP1, HSPB1, CFL1, BRIX1, PABPC1
Column: Supplementary_Data1.xlsx-Sheet1-Unnamed_6
Caption: the Swiss-Prot Human Proteome database. A total of 1,024 proteins were identified and quantified (**Table SI**)  Supporting Data

Paper: PMC6826328
